Source: Rummagene, which extracts columns of genes from supplementary tables. Genes are given as human symbols even where the study used another organism, and not in the table's order.

Genes (12): ATP13A2, EIF4G1, FBXO7, GIGYF2, HTRA2, LRRK2, PARK7, PINK1, PLA2G6, PRKN, UCHL1, VPS35
Column: v1.xml-Table_1-Locus

Genes (10): ATP13A2, EIF4G1, FBXO7, LRRK2, PARK7, PINK1, PLA2G6, PRKN, SNCA, VPS35
Column: v1.xml-Table_1-Gene

Genes (16): BST1, DGKQ, FGF20, GPNMB, HLA-DRA, ITGA8, LRRK2, MMP16, NMD3, RIT2, SNCA, STBD1, STK39, STX1B, SYT11, USP25
Column: v1.xml-Table_2-Gene

Paper: PMC3596092
